Paper: PMC13769765
Gene lists read by software from the paper's tables and supplementary files (Rummagene). Names were converted to human gene symbols, whatever the organism studied; row order is not kept.

Column: v1.xml-Table_3-Unnamed_0
Genes (21): IFNA1, IFNA10, IFNA14, IFNA16, IFNA17, IFNA2, IFNA21, IFNA4, IFNA5, IFNA6, IFNA7, IFNA8, IFNAR1, IFNAR2, IFNG, IFNGR2, IFNL1, IFNL2, IFNL3, IFNLR1, IFNW1

Column: 41467_2026_78987_MOESM3_ESM.xlsx-Supplementary_Data_3-
Genes (8): IFNA2, IFNA8, IFNAR1, IFNG, IFNGR2, IFNL1, IFNL3, IFNW1

Column: 41467_2026_78987_MOESM3_ESM.xlsx-Supplementary_Data_6-Proteins; 41467_2026_78987_MOESM3_ESM.xlsx-Supplementary_Data_7-Protein; 41467_2026_78987_MOESM3_ESM.xlsx-Supplementary_Data_8-Protein; 41467_2026_78987_MOESM3_ESM.xlsx-Supplementary_Data_9-Protein; 41467_2026_78987_MOESM3_ESM.xlsx-Supplementary_Data_10-Outcome; and 6 more
Genes (361): ACTN4, ADA, ADAM23, ADGRE2, AGER, AGRN, AGRP, ALDH3A1, AMBN, AMN, ANGPT1, ANGPTL2, ANGPTL4, ANXA11, AOC1, ARHGEF12, ARNT, ARTN, ATP5IF1, AXIN1, B4GALT1, BACH1, BANK1, BCR, BSG, BTN2A1, BTN3A2, C1QA, CASP2, CCL11, CCL13, CCL17, CCL20, CCL21, CCL22, CCL23, CCL24, CCL25, CCL26, CCL28, CCL3, CCL4, CCL7, CCN2, CD160, CD200, CD200R1, CD22, CD244, CD276, CD4, CD40, CD40LG, CD48, CD58, CD6, CD70, CD79B, CD83, CD84, CDON, CDSN, CEACAM21, CEP164, CHRDL1, CKAP4, CLEC4A, CLEC4C, CLEC4D, CLEC4G, CLEC7A, CLIP2, CLSTN2, CNTNAP2, COL9A1, COLEC12, CRELD2, CRHBP, CRIM1, CRKL, CRLF1, CSF1, CSF3, CST7, CTRC, CTSC, CTSO, CXADR, CXCL1, CXCL10, CXCL12, CXCL14, CXCL17, CXCL3, CXCL6, CXCL8, CXCL9, DAG1, DAPP1, DBNL, DECR1, DFFA, DGKZ, DNAJA2, DNER, DNPH1, DPP10, EDAR, EGF, EGLN1, EIF4G1, EIF5A, ENAH, ENPP5, ENPP7, EPCAM, EPHA1, EPO, ERBB3, ESM1, F2R, FABP1, FABP9, FASLG, FCAR, FCRL2, FCRL3, FCRL6, FGF19, FGF2, FGF5, FIS1, FKBP1B, FLT3LG, FOXO1, FST, FSTL3, FXYD5, GAL, GALNT3, GBP2, GLOD4, GMPR, GOPC, GZMA, GZMB, HCLS1, HEXIM1, HGF, HPCAL1, HSD11B1, HSPA1A, ICA1, ICAM4, IDS, IFNG, IFNGR1, IFNLR1, IKBKG, IL10, IL10RA, IL10RB, IL11, IL12B, IL12RB1, IL13, IL15, IL15RA, IL16, IL17A, IL17C, IL17D, IL17F, IL17RB, IL18, IL18R1, IL1A, IL1B, IL1R2, IL1RN, IL2, IL20, IL20RA, IL22RA1, IL24, IL2RB, IL32, IL33, IL36R, IL3RA, IL4, IL4R, IL5, IL5RA, IL6, IL7, IRAK1, IRAK4, ISM1, ITGA11, ITGA6, ITGB6, ITM2A, JCHAIN, JUN, KLRB1, KLRD1, KRT19, KYNU, LAIR1, LAMA4, LAMP3, LAP3, LAT, LGALS4, LGALS9, LGMN, LHPP, LIFR, LILRB4, LRRN1, LSP1, LTA, LTBR, LTO1, LY6D, LY75, LY9, MANF, MAP2K6, MAPK9, MATN2, MEGF10, MEPE, MERTK, METAP1D, MGMT, MILR1, MLN, MMP1, MMP10, MPIG6B, MVK, MYO9B, MZB1, NBN, NCF2, NCK2, NCLN, NCR1, NELL2, NFASC, NFATC1, NFATC3, NME3, NPPC, NRTN, NT5C3A, NTF3, NUB1, NUDC, OMD, OSCAR, OSM, PADI2, PAPPA, PARP1, PCDH1, PDGFB, PDLIM7, PGF, PIK3AP1, PKLR, PLA2G4A, PLAUR, PLXNA4, PNLIPRP2, PNPT1, PON3, PPP1R9B, PRDX3, PRDX5, PREB, PRELP, PRKAB1, PRKCQ, PROK1, PRSS8, PSIP1, PSMG3, PSPN, PTH1R, PTPN6, PTPRM, PTX3, RAB37, RAB6A, RABGAP1L, REG4, RGS8, ROBO1, SAMD9L, SCG3, SCGB1A1, SCGB3A2, SCGN, SCRN1, SELPLG, SERPINB8, SH2D1A, SHMT1, SIGLEC1, SIGLEC10, SIRPB1, SIT1, SKAP2, SLAMF1, SLAMF7, SLC39A5, SMOC2, SMPDL3A, SPINK4, SPINT2, SPON1, SPRY2, SRPK2, STX8, SULT2A1, TANK, TBC1D5, TFF2, TGFA, TGFB1, TIMP3, TLR3, TNF, TNFAIP8, TNFRSF11A, TNFRSF11B, TNFRSF13B, TNFRSF13C, TNFRSF14, TNFRSF4, TNFSF10, TNFSF11, TNFSF12, TNFSF13, TPP1, TPSAB1, TPT1, TRAF2, TREM2, TRIM21, TRIM5, VASH1, VEGFA, VEGFD, WAS, WFIKKN2, WNT9A, YTHDF3

Column: 41467_2026_78987_MOESM3_ESM.xlsx-Supplementary_Data_14-OLINK
Genes (63): ADA, AOC1, BTN2A1, BTN3A2, CCL11, CCL13, CCL17, CCL24, CCL25, CCL3, CCL4, CD200R1, CD276, CD40, CD48, CD6, CD70, CEACAM21, CLEC4A, CLEC4C, CLEC7A, CST7, CTRC, CXCL6, DNPH1, EDAR, ENPP5, ENPP7, FCRL2, FCRL6, FKBP1B, GZMB, HEXIM1, ICAM4, IL12B, IL17RB, IL18, IL18R1, IL1R2, KLRD1, KYNU, LGALS9, LHPP, LRRN1, LY75, LY9, MGMT, MMP1, NT5C3A, OSCAR, PADI2, PGF, PNLIPRP2, PRDX5, SAMD9L, SHMT1, SIRPB1, SMPDL3A, TIMP3, TLR3, TNFRSF11A, TPSAB1, WFIKKN2

Column: 41467_2026_78987_MOESM3_ESM.xlsx-Supplementary_Data_14-GENE_ID
Genes (64): ADA, AOC1, BTN2A1, BTN3A2, CCL11, CCL13, CCL17, CCL24, CCL25, CCL3, CCL4, CD200R1, CD276, CD40, CD48, CD6, CD70, CEACAM21, CLEC4A, CLEC4C, CLEC7A, CST7, CTRC, CXCL6, DNPH1, EDAR, ENPP5, ENPP7, FCRL2, FCRL6, FKBP1B, GZMB, HEXIM1, HLA-DRA, ICAM4, IL12B, IL17RB, IL18, IL18R1, IL1R2, KLRD1, KYNU, LGALS9, LHPP, LRRN1, LY75, LY9, MGMT, MICB, MMP1, NT5C3A, OSCAR, PADI2, PGF, PRDX5, SAMD9L, SHMT1, SIRPB1, SMPDL3A, TIMP3, TLR3, TNFRSF11A, TPSAB1, WFIKKN2

Column: 41467_2026_78987_MOESM3_ESM.xlsx-Supplementary_Data_17-Protein; 41467_2026_78987_MOESM3_ESM.xlsx-Supplementary_Data_18-Protein; 41467_2026_78987_MOESM3_ESM.xlsx-Supplementary_Data_19-Protein; 41467_2026_78987_MOESM3_ESM.xlsx-Supplementary_Data_20-Protein; 41467_2026_78987_MOESM3_ESM.xlsx-Supplementary_Data_21-INFECTION_ABOVE; and 6 more
Genes (358): ACTN4, ADA, ADAM23, ADGRE2, AGER, AGRN, AGRP, ALDH3A1, AMBN, AMN, ANGPT1, ANGPTL2, ANGPTL4, ANXA11, AOC1, ARHGEF12, ARNT, ARTN, ATP5IF1, AXIN1, B4GALT1, BACH1, BANK1, BCR, BSG, BTN2A1, BTN3A2, C1QA, CASP2, CCL11, CCL13, CCL17, CCL20, CCL21, CCL22, CCL23, CCL24, CCL25, CCL26, CCL28, CCL3, CCL4, CCL7, CCN2, CD160, CD200, CD200R1, CD22, CD244, CD276, CD4, CD40, CD40LG, CD48, CD58, CD6, CD70, CD79B, CD83, CD84, CDON, CDSN, CEACAM21, CEP164, CHRDL1, CKAP4, CLEC4A, CLEC4C, CLEC4D, CLEC4G, CLEC7A, CLIP2, CLSTN2, CNTNAP2, COL9A1, COLEC12, CRELD2, CRHBP, CRIM1, CRKL, CRLF1, CSF1, CSF3, CST7, CTRC, CTSC, CTSO, CXADR, CXCL1, CXCL10, CXCL12, CXCL14, CXCL17, CXCL3, CXCL6, CXCL8, CXCL9, DAG1, DAPP1, DBNL, DECR1, DFFA, DGKZ, DNAJA2, DNER, DPP10, EDAR, EGF, EGLN1, EIF4G1, EIF5A, ENAH, ENPP5, ENPP7, EPCAM, EPHA1, EPO, ERBB3, ESM1, F2R, FABP1, FABP9, FASLG, FCAR, FCRL2, FCRL3, FCRL6, FGF19, FGF2, FGF5, FIS1, FKBP1B, FLT3LG, FOXO1, FST, FSTL3, FXYD5, GAL, GALNT3, GBP2, GMPR, GOPC, GZMA, GZMB, HCLS1, HEXIM1, HGF, HPCAL1, HSD11B1, HSPA1A, ICA1, ICAM4, IDS, IFNG, IFNGR1, IFNLR1, IKBKG, IL10, IL10RA, IL10RB, IL11, IL12B, IL12RB1, IL13, IL15, IL15RA, IL16, IL17A, IL17C, IL17D, IL17F, IL17RB, IL18, IL18R1, IL1A, IL1B, IL1R2, IL1RN, IL2, IL20, IL20RA, IL22RA1, IL24, IL2RB, IL32, IL33, IL36R, IL3RA, IL4, IL4R, IL5, IL5RA, IL6, IL7, IRAK1, IRAK4, ISM1, ITGA11, ITGA6, ITGB6, ITM2A, JCHAIN, JUN, KLRB1, KLRD1, KRT19, KYNU, LAIR1, LAMA4, LAMP3, LAP3, LAT, LGALS4, LGALS9, LGMN, LHPP, LIFR, LILRB4, LRRN1, LSP1, LTA, LTBR, LTO1, LY6D, LY75, LY9, MANF, MAP2K6, MAPK9, MATN2, MEGF10, MEPE, MERTK, METAP1D, MGMT, MILR1, MLN, MMP1, MMP10, MPIG6B, MVK, MYO9B, MZB1, NBN, NCF2, NCK2, NCLN, NCR1, NELL2, NFASC, NFATC1, NFATC3, NME3, NPPC, NRTN, NT5C3A, NTF3, NUB1, NUDC, OMD, OSCAR, OSM, PADI2, PAPPA, PARP1, PCDH1, PDGFB, PDLIM7, PGF, PIK3AP1, PLA2G4A, PLAUR, PLXNA4, PNLIPRP2, PNPT1, PON3, PPP1R9B, PRDX3, PRDX5, PREB, PRELP, PRKAB1, PRKCQ, PROK1, PRSS8, PSIP1, PSMG3, PSPN, PTH1R, PTPN6, PTPRM, PTX3, RAB37, RAB6A, RABGAP1L, REG4, RGS8, ROBO1, SAMD9L, SCG3, SCGB1A1, SCGB3A2, SCGN, SCRN1, SELPLG, SERPINB8, SH2D1A, SHMT1, SIGLEC1, SIGLEC10, SIRPB1, SIT1, SKAP2, SLAMF1, SLAMF7, SLC39A5, SMOC2, SMPDL3A, SPINK4, SPINT2, SPON1, SPRY2, SRPK2, STX8, SULT2A1, TANK, TBC1D5, TFF2, TGFA, TGFB1, TIMP3, TLR3, TNF, TNFAIP8, TNFRSF11A, TNFRSF11B, TNFRSF13B, TNFRSF13C, TNFRSF14, TNFRSF4, TNFSF10, TNFSF11, TNFSF12, TNFSF13, TPP1, TPSAB1, TPT1, TRAF2, TREM2, TRIM21, TRIM5, VASH1, VEGFA, VEGFD, WAS, WFIKKN2, WNT9A, YTHDF3

Column: 41467_2026_78987_MOESM6_ESM.xlsx-Fig_S13-protein
Genes (15): ANGPTL4, CD58, CRIM1, DNAJA2, FIS1, IL18, IRAK1, LAT, MZB1, NBN, PLAUR, PRDX5, REG4, SH2D1A, TFF2

Column: 41467_2026_78987_MOESM6_ESM.xlsx-Fig_S14-protein
Genes (18): CCL17, CCL23, CEP164, DNAJA2, FIS1, FOXO1, IL18, LAT, MZB1, NBN, NCK2, OSM, PLAUR, REG4, SCG3, SH2D1A, TFF2, TNFRSF13B

Column: 41467_2026_78987_MOESM6_ESM.xlsx-Fig_S18a-assay
Genes (7): LAP3, LGALS9, MMP10, NCR1, PAPPA, TRAF2, TRIM5
